Source: Rummagene, which extracts columns of genes from supplementary tables. Genes are given as human symbols even where the study used another organism, and not in the table's order.

Genes (166): ADGRF1 ADGRF4 ADH1C AGR2 AQP3 ARSF ASB2 ATP2C2 BARX2 BCAS1 BCL2L10 BDKRB1 BEND4 C19orf33 C1QTNF12 CAPN14 CAPNS2 CCL20 CEACAM5 CEACAM6 CEACAM7 CELA3B CFAP144 CHST4 CLCA4 CLCN1 CMTM2 CNGB1 CNKSR2 CNTN2 COL19A1 CRYBG2 CST8 CST9 CXCL1 CXCL6 CXCL8 CXCR1 CXCR2 DEFB1 DEGS2 DHRS3 DLGAP1 DUOX2 DUOXA2 DYNAP EDN2 EPHA2 FABP12 FABP5 FAM181A FAM25G FAM3D FFAR2 FGF19 FMO4 FUT3 FUT6 GJB2 GJB3 GJB4 GNRHR GOLGA6L1 GOLGA6L6 GPR15LG HCAR3 HEPHL1 HES2 HOXB1 HS3ST1 HTN1 IL19 IL1A IL1RN IL20RB IL36G IVL KCNA4 KCNH8 KPNA7 KRT23 KRT31 KRT33A KRT33B KRT4 KRT78 KY L3MBTL4 LCN2 LETM2 LGALS7 LGALS7B LKAAEAR1 LRG1 LY6D LY6K LYLDT1 LYPD2 MAP2 MMP10 MMP13 MSMB MUC4 MYEF2 NGB NMU P2RY2 PADI1 PADI3 PCP4L1 PDZK1IP1 PERM1 PF4V1 PGLYRP4 PLCH2 PLEKHN1 POU3F1 PROK2 PROM2 PRSS22 PRSS27 PTK6 PTPRH RAET1E RAET1G RNASE7 RPS6KA6 S100A12 S100A14 S100A2 S100A7 S100A7A S100A8 S100A9 S100P SACK1A SACK1C SCG2 SERPINB10 SERPINB2 SERPINB3 SERPINB4 SERPINB7 SLC10A6 SLC24A5 SLC38A5 SLC39A2 SLC6A2 SLPI SPRR1B SPRR2A SPRR2B SPRR2D SPRR2F ST6GALNAC1 STOX1 TCN1 TF TGM1 TGM5 TGM7 TP53AIP1 TRIM31 TSPAN1 ULBP2 XDH
Column: bjc2013452x11.xls-suppleTable_4_csv-basal_signature_gene_set
Caption: Click here for additional data file

Genes (393): A2M ABCA3 ABCA8 ABCC5 ABI3BP ACSM5 ADAMDEC1 ADAMTS16 ADAMTS8 ADCYAP1 ADGRE1 ADGRG2 ADH1B ADRA1B AGER AGTR2 AKAP12 AKR1C2 ALDH1A2 ALPP AMY1A AMY2A AMZ1 ANKRD1 AOC3 APOC1 APOC4 APOE AQP4 ART4 ARTN ATOH8 ATP10A ATP1A2 ATP6V0D2 ATP8A2 BIRC3 BLK BMPER BTLA C16orf89 C2 C2orf66 C4A C4BPA C7 CADM3 CBY2 CCDC141 CCL1 CCL14 CCL18 CCL19 CCL23 CCL5 CCL7 CCN5 CCR2 CCR4 CCR5 CCR7 CD163 CD1B CD2 CD22 CD300E CD300LG CD37 CD3G CD4 CD40LG CD5 CD74 CD84 CEACAM20 CEL CELF2 CGNL1 CHI3L1 CHI3L2 CHIA CHIT1 CHRNA6 CIITA CILP CLDN18 CLEC4M CLEC6A CLIC5 CMKLR1 CNNM1 CNTN6 COL14A1 COL4A3 COL4A4 COL6A6 COL8A1 COMP CPM CRTAC1 CSDC2 CSF1R CSF2RB CST5 CTSE CUX2 CX3CR1 CXCL13 CXCL9 CXCR3 CXCR5 CXCR6 CYBB CYP1B1 CYP27A1 CYP8B1 DCANP1 DLC1 DMBT1 DMRT1 DMRT2 DNAJC5B DNASE2B DOCK10 DOCK2 DOCK8 DRGX ENPP6 ENTREP1 EXOC3L4 FAIM2 FCER2 FCGBP FCGR3A FCN3 FCRL1 FCRL4 FEZF1 FN1 FOLR1 FPR3 FUT7 FXYD2 GABBR1 GALNT17 GBP4 GDF10 GGTLC1 GJA5 GKN2 GLP2R GPA33 GPIHBP1 GPR171 GPR174 GPR25 GPR31 GPRIN3 GPX2 GRIA1 GTSF1L GZMK HHIP HK3 HLA-DOA HLA-DPA1 HLA-DPB1 HLA-DQA1 HLA-DQA2 HLA-DQB1 HLA-DQB2 HLA-DRA HLA-DRB1 HLA-DRB5 HNF1B HOGA1 HOXD11 HS3ST2 HSPB6 IFNG IGFBP2 IKZF1 IL10RA IL12RB1 IL17REL IL2 IL21R IL2RA IL2RG IL7R INMT IRF4 IRF8 ITGA8 ITGAL ITGAM ITGB2 ITGBL1 ITIH1 ITIH5 ITK JAK3 JAKMIP1 KCNJ5 KCNK3 KCNU1 KEL KLHL38 KLK12 KRT20 LAIR1 LCN10 LGI2 LILRA3 LILRB1 LILRB4 LINGO4 LIPG LMO3 LPL LRRC2 LRRC52 LRRC55 LRRK2 LRRN3 LRRN4 LSAMP LTB LTF LYPD6B LYZ MAG MAMDC2 MAP1LC3C MARCO MC5R MIA2 MOXD1 MPEG1 MROH2B MS4A1 MSLN MUCL3 MYBPC2 MYOCD NAPSA NAT2 NCKAP1L NCR1 NDNF NFAM1 NFATC2 NKAIN2 NKX2-1 NOG NPHS1 NPR1 NTRK3 NXPH4 OGN OLR1 ORM1 ORM2 OTOP2 P2RY10 P2RY12 P2RY8 PAK3 PALM2AKAP2 PARM1 PAX5 PDCD1 PEBP4 PFN2 PGAP4 PGC PKDCC PKNOX2 PLA2G1B PLA2G2A PLA2G2D PLA2G7 PLAAT1 PLCXD3 PLD5 PLN PLXNA4 PLXNC1 POF1B PPP1R16B PRDM13 PRELP PSAPL1 RAB42 RASGRF1 RASSF2 RASSF4 REM1 RFTN1 RHOBTB2 RIPPLY2 RND1 ROR1 RORC ROS1 RS1 RSPO3 RTN4RL1 SCML4 SCN7A SCTR SELE SERPINA1 SFTA2 SFTPA1 SFTPA2 SFTPB SFTPC SFTPD SHISA3 SIGLEC1 SIGLEC10 SIGLEC15 SIGLEC8 SIRPG SLAMF8 SLC16A4 SLC22A2 SLC22A3 SLC34A2 SLC46A2 SLC4A9 SLC6A12 SLC7A7 SLC8A3 SLCO2A1 SLCO2B1 SLCO5A1 SMCP SMPDL3B SOX2 SOX8 SPIB SPINK13 SPN SPOCK2 SPTLC3 SSTR2 SSTR3 SUCNR1 SUSD2 SYNE3 SYNPO2 TBX21 TCF21 TENT5D TESPA1 TFEC TGM2 TIFAB TIGIT TLR7 TLR8 TMEM119 TMEM130 TMEM139 TMEM150B TMPRSS3 TNFRSF13B TNFSF13B TNNC1 TNS3 TRAF1 TRAT1 UBASH3A UBD UNC5A VAX1 VCAM1 VEPH1 VIPR2 VSTM2L WDFY4 WNT9B XAGE1B XKR4 ZBTB16 ZBTB7C ZNF366 ZNF385B ZNF683 ZNF831 ZP4
Column: bjc2013452x13.xls-suppleTable_6_csv-secretory_signature_gene_set
Caption: Click here for additional data file

Genes (1762): A2ML1 AADAT ABCA13 ABCB11 ABCC8 ABLIM3 ABTB3 ACBD7 ACE2 ACTBL2 ACTL6B ACTN2 ACVR2B ADAD2 ADAM11 ADAM22 ADAM28 ADAM33 ADAMTS15 ADAMTS19 ADAMTSL4 ADCY5 ADGRB3 ADGRE3 ADGRF1 ADGRF4 ADGRG3 ADGRG7 ADH1C ADH7 ADIRF ADORA2B ADRA2B ADRB2 ADRB3 ADSS1 ADTRP AFAP1L1 AFAP1L2 AGBL1 AGR2 AHNAK AHNAK2 AIM2 AKR1B10 AKR1B15 AKR1D1 ALDH1A1 ALDH1A3 ALDH3B2 ALLC ALOX5AP ALOXE3 ALS2CL AMH AMOT AMTN ANGPT4 ANGPTL4 ANK1 ANKLE1 ANKRD13B ANKRD22 ANKRD35 ANKRD7 ANKS1B ANKUB1 ANO1 ANO5 ANXA1 ANXA13 ANXA2 ANXA8 ANXA8L1 APCDD1L APOA5 APOBEC1 APOBEC3A APOBEC3C APOF APOL1 AQP10 AQP12A AQP12B AQP3 AREG ARHGAP33 ARHGEF26 ARHGEF33 ARHGEF37 ARHGEF4 ARL14 ARL4D ARMC12 ARSF ARSI ART5 ARX ASB2 ASCL1 ASNS ASPG ASS1 ASTN2 ASXL3 ATAD5 ATOH1 ATP10B ATP10D ATP12A ATP13A4 ATP1B3 ATP2C2 ATP4A ATP8B3 AVPI1 AWAT2 B3GALT1 B3GNT3 B3GNT6 B3GNT8 B4GALNT4 B4GALT6 BAIAP2 BAIAP2L2 BAMBI BARHL2 BARX1 BARX2 BBOX1 BCAS1 BCL11B BCL2 BCL2A1 BCL2L10 BCO2 BDKRB1 BDKRB2 BEND4 BEND7 BEST3 BEX1 BHMT BICDL2 BMAL2 BMP2 BMP7 BMPR1B BNC1 BOK BPI BPIFA1 BPIFB1 BPIFB4 BRS3 BRSK2 BSN BSND BTNL3 BTNL8 C10orf67 C11orf16 C11orf42 C19orf33 C1QTNF12 C1QTNF2 C1S C1orf105 C1orf116 C20orf141 C20orf203 C20orf204 C2orf15 C3 C3orf52 C4orf36 C8B C8orf74 C9 CA12 CA2 CA5A CA7 CABYR CADPS CALB2 CALCA CALCB CALML3 CALR3 CAMK2A CAMK2B CAMKV CAPN13 CAPN14 CAPN2 CAPNS2 CARD10 CARD6 CASP1 CASP10 CASP14 CAV1 CBS CBX2 CCDC136 CCDC150 CCDC152 CCDC169 CCDC171 CCDC197 CCDC27 CCDC68 CCDC80 CCKBR CCL11 CCL13 CCL17 CCL20 CCL22 CCL23 CCL24 CCL26 CCL3L1 CCL3L3 CCL4L2 CCND1 CCR3 CCSER1 CD109 CD164L2 CD177 CD1A CD1B CD1C CD1E CD207 CD300LD CD36 CD44 CD58 CD59 CD69 CD82 CDA CDC42EP1 CDC42EP5 CDH12 CDH2 CDH20 CDH3 CDHR1 CDHR5 CDK5R2 CDK5RAP2 CDKN1A CDSN CDX1 CDX2 CEACAM1 CEACAM19 CEACAM3 CEACAM4 CEACAM5 CEACAM6 CEACAM7 CEACAM8 CEBPE CELA3B CELF3 CEMIP CENPV CERS3 CFAP144 CFAP251 CFH CFHR1 CFI CGB5 CGB7 CGB8 CHCT1 CHGA CHI3L2 CHODL CHP2 CHRM5 CHRNB2 CHRNB4 CHRND CHST10 CHST15 CHST4 CIB1 CIMAP1C CIMAP2 CITED1 CITED4 CKMT1A CKMT1B CLCA2 CLCA4 CLCN1 CLDN1 CLDN11 CLDN16 CLDN8 CLEC17A CLEC2B CLEC4A CLEC4D CLEC4G CLEC7A CLGN CLIC3 CLMB CLMP CLTB CLVS2 CMA1 CMKLR2 CMTM2 CNBD2 CNFN CNGA3 CNGB1 CNKSR2 CNMD CNR2 CNTN2 COCH COL11A2 COL12A1 COL16A1 COL17A1 COL19A1 COL1A1 COL23A1 COL25A1 COL26A1 COL3A1 COL6A5 COL7A1 COL8A2 COLEC11 COLGALT2 COMTD1 COPZ2 COXFA4L3 CPA2 CPA3 CPA4 CPA6 CPLX2 CPNE8 CPZ CRABP1 CRABP2 CRB1 CRCT1 CREB3L3 CREG2 CRIP1 CRMP1 CRNN CRYAB CRYBG2 CSF2 CSF3 CSF3R CST6 CST8 CST9 CST9L CSTA CSTB CT45A1 CT45A2 CT45A3 CT55 CTCFL CTNNA2 CTNND2 CTSG CTSH CTSK CTXN1 CTXN2 CTXN3 CWH43 CX3CL1 CXCL1 CXCL17 CXCL2 CXCL3 CXCL5 CXCL6 CXCL8 CXCR1 CXCR2 CXXC4 CYP11A1 CYP11B2 CYP24A1 CYP27C1 CYP2C18 CYP2C19 CYP2C9 CYP2S1 CYP3A5 CYP4X1 CYS1 CYSRT1 CYTL1 DACH1 DACH2 DAPL1 DAPP1 DBF4B DBX1 DCAF12L2 DCDC2 DCLK1 DCN DCT DDC DDN DDX25 DEFA1B DEFB1 DEFB103B DEFB104A DEFB4A DEGS2 DEUP1 DGKK DHRS11 DHRS3 DHRS9 DIO3 DIPK1B DISC1 DLGAP1 DLL3 DLX4 DLX5 DLX6 DMKN DMRTB1 DNAH14 DNAJC5G DNAJC6 DNASE1L3 DNMT3B DOK6 DOK7 DPT DPY19L2 DPYD DPYSL5 DQX1 DRD5 DRICH1 DSC2 DSC3 DSG3 DTHD1 DTNA DUOX1 DUOX2 DUOXA1 DUOXA2 DUSP5 DUSP6 DUSP7 DUSP9 DUX4 DYNAP ECEL1 ECM1 ECRG4 EDN2 EFCAB13 EFHD1 EFHD2 EFNB1 EFR3B EGFL6 EGFR EGLN3 EHD2 EHF ELAPOR1 ELK3 ELL2 ELOVL2 EMP1 ENDOD1 ENHO ENKUR ENO3 EPCAM EPGN EPHA1 EPHA2 EPHA6 EPHA7 EPHB1 EPHB2 EPHX3 EPHX4 EPOP EPS8L1 ERAS EREG ERICH5 ERO1A ESR1 ESRRG ETNPPL EVA1A EVI2A EVPL F13B F3 FABP12 FABP4 FABP5 FAM110C FAM151A FAM163B FAM169A FAM170B FAM171A1 FAM171B FAM178B FAM180B FAM181A FAM184A FAM20C FAM222A FAM241A FAM25A FAM25G FAM3B FAM3D FAM43B FAM90A1 FAP FAS FAT2 FAXC FBLL1 FBN3 FBP2 FBXO32 FBXO39 FBXW12 FCAMR FCAR FCER1A FCER2 FCGR2A FCGR3B FCRL1 FCRLA FDCSP FER1L6 FERMT1 FETUB FEV FEZ1 FEZF2 FFAR2 FFAR3 FGF1 FGF13 FGF19 FGF20 FGF21 FGF8 FGF9 FGFBP1 FGFR3 FGFR4 FHL2 FIBIN FIMP1 FLG FLG2 FLRT2 FLRT3 FMO1 FMO3 FMO4 FOLR3 FOSL1 FOXC2 FOXD1 FOXD3 FOXG1 FOXI3 FOXN1 FOXN4 FOXQ1 FPR1 FPR2 FRAS1 FREM2 FRG2 FRG2B FRG2C FRMD6 FRMPD1 FRRS1 FRRS1L FSCN1 FSD1 FSD2 FST FSTL5 FTCD FUT2 FUT3 FUT6 FUT9 FXYD3 FXYD5 FYB1 G0S2 GABRE GABRG1 GAD2 GAL3ST1 GAL3ST3 GALNT13 GALNT14 GALNT15 GALNT18 GALNT5 GALNT8 GAPT GAS1 GAS2 GBP6 GCM2 GCNT3 GCNT4 GCSAM GDF1 GDPD1 GDPD2 GFOD1 GFRA3 GGT6 GH2 GHRH GIP GJB2 GJB3 GJB4 GJB5 GJB6 GJC3 GKAP1 GKN1 GLIS1 GLRB GLT8D2 GLYATL3 GMPR GNA15 GNAI1 GNAT1 GNAZ GNG12 GNRHR GOLGA6L1 GOLGA6L6 GP6 GPC1 GPC2 GPR137C GPR153 GPR157 GPR15LG GPR173 GPR179 GPR3 GPR34 GPR63 GPR68 GPR78 GPR83 GPR87 GPRC5A GPX6 GRB14 GREB1L GRHL3 GRIK5 GRIN1 GRIN2A GRIN2C GRM1 GSDMC GSDME GSTT2 HACD1 HAND2 HAPLN2 HAS2 HAS3 HAVCR1 HBEGF HBQ1 HCAR2 HCAR3 HEPACAM2 HEPHL1 HES2 HES6 HHLA1 HIF3A HIVEP3 HLA-DOB HMGCLL1 HMX2 HMX3 HNF1A HNF4G HOMER2 HOPX HOXA9 HOXB1 HOXB13 HOXB8 HOXB9 HOXD12 HOXD13 HPGDS HR HRH1 HRH4 HS3ST1 HS3ST5 HS6ST3 HSD17B2 HSD17B3 HSPA2 HSPB1 HSPB3 HSPB8 HSPB9 HTN1 HTN3 HTR1D HTR3E HTR7 HTRA1 HUNK HYAL4 ICA1 ICAM1 ICAM4 ID1 IDO1 IER5 IFFO2 IFI16 IFI27 IFI44 IFIT1 IFIT1B IFNE IGF2BP1 IGFBP6 IGFBPL1 IGFL1 IGFL2 IGFL3 IGSF5 IL11 IL12RB2 IL18 IL19 IL1A IL1B IL1R1 IL1R2 IL1RAP IL1RN IL20 IL20RB IL22RA2 IL24 IL32 IL33 IL33R IL36A IL36B IL36G IL36R IL36RN IL38 IL4R IL6R IL7 INAVA INHBC INHBE INKA1 INPP1 INPP4B INPP5J INSM1 IRAG2 IRAK2 IRF6 IRX4 ISL2 ITGA2 ITGA3 ITGA6 ITGB4 ITGB6 ITGB8 ITPRIP IVL JAG1 JAKMIP2 JAKMIP3 JAML JPH3 KASH5 KAZN KCNA4 KCNA6 KCNB1 KCNB2 KCNC1 KCND3 KCNH2 KCNH6 KCNH8 KCNJ11 KCNJ15 KCNJ3 KCNK12 KCNK9 KCNV1 KCNV2 KCTD11 KCTD19 KHDC1 KIAA1210 KIAA1549 KIAA1958 KIF1A KIF5A KIF5C KIT KLC3 KLF10 KLHL14 KLHL23 KLHL32 KLK14 KLK15 KLK2 KPLCE KPNA7 KPRP KRT1 KRT10 KRT13 KRT14 KRT15 KRT16 KRT17 KRT19 KRT2 KRT23 KRT24 KRT3 KRT31 KRT33A KRT33B KRT34 KRT4 KRT5 KRT6A KRT6B KRT6C KRT71 KRT72 KRT73 KRT74 KRT75 KRT76 KRT77 KRT78 KRT79 KRT82 KRT84 KRT85 KRT9 KRTAP1-3 KRTAP3-1 KRTAP3-3 KRTAP5-5 KRTDAP KSR2 KY KYNU L3MBTL4 LAD1 LAIR2 LAMA3 LAMB3 LAMC2 LCE1A LCE1C LCE3D LCE3E LCN12 LCN15 LCN2 LCT LDAF1 LDHAL6A LDHAL6B LDLRAD1 LEMD1 LETM2 LFNG LGALS1 LGALS12 LGALS2 LGALS3 LGALS4 LGALS7 LGALS7B LGI3 LHFPL4 LHX8 LILRA2 LIN28B LIN7A LIPH LIPI LIPK LIPM LIPN LKAAEAR1 LONRF2 LOXL4 LPAR3 LPAR5 LPAR6 LRG1 LRP1B LRP4 LRRC14B LRRC15 LRRC3B LRRC55 LRRTM2 LRRTM3 LSP1 LST1 LTB LTB4R LTB4R2 LUM LY6D LY6E LY6G6D LY6G6F LY6K LY96 LYG2 LYLDT1 LYNX1 LYPD2 LYPD3 LYPD5 MAB21L3 MACC1 MACF1 MAF MAFB MAG MAGEA9B MAGEC1 MAGEC2 MAGEC3 MAL2 MALL MAOA MAP1B MAP1LC3A MAP2 MAPK11 MAPT MAST1 MBOAT2 MCC MCEMP1 MCTP1 MDFI MED12L MEFV MEIOC MEOX1 METRNL MEX3A MGLL MGMT MICALL2 MICU3 MKRN3 MLIP MMP1 MMP10 MMP13 MMP28 MMP3 MMP7 MMP8 MN1 MNDA MNX1 MOGAT2 MORC1 MPZL2 MR1 MRGPRE MROH6 MS4A2 MS4A6E MSH4 MSI1 MSI2 MSMB MT1E MT1X MT3 MTSS1 MUC21 MUC4 MVB12B MXD1 MYADML2 MYB MYCBPAP MYCL MYEF2 MYEOV MYH13 MYH7B MYOF MYOZ1 NABP1 NAPRT NAT16 NCAM1 NCCRP1 NCF2 NCF4 NCKAP5 NCR2 NCR3LG1 NDRG1 NDRG2 NDST4 NECAB2 NECTIN4 NEUROD1 NEUROG3 NFE2 NFKBIZ NGB NHLH2 NIPAL2 NIPAL4 NKAIN1 NKX1-2 NKX2-2 NKX2-4 NKX2-8 NKX6-1 NKX6-3 NLGN1 NLRP12 NMB NMU NNMT NOD2 NOL4 NOVA1 NOX5 NPAS2 NPC1L1 NPY2R NR1I2 NR3C2 NR5A1 NRCAM NRG1 NRG4 NRK NRSN1 NRXN1 NT5E NTF4 NUAK2 NWD2 NXF2 NXF2B NYAP1 OASL OLFM3 OLFM4 OMD ONECUT1 ONECUT2 ONECUT3 OPRD1 OR1J1 OR2H2 OR51B4 OR7A5 OSMR OTOF OTOP3 OTP OTUB2 OTUD6A OTX2 OVOL1 OXGR1 P2RX3 P2RY1 P2RY13 P2RY2 P2RY6 P3H2 PABPC1L PABPC1L2B PACSIN1 PADI1 PADI3 PAGE1 PAGE4 PAH PALM3 PALMD PAPPA PARD6A PAX3 PAX6 PCDH10 PCDH19 PCDH7 PCDH9 PCK1 PCP4L1 PCSK1N PCYT1B PDGFA PDIA2 PDLIM1 PDPN PDX1 PDZK1IP1 PDZRN4 PEG10 PERM1 PERP PEX5L PF4 PF4V1 PGA3 PGA4 PGA5 PGF PGLYRP3 PGLYRP4 PHACTR3 PHF8 PHLDA2 PHLDA3 PHLDB2 PI3 PIANP PIMREG PIP PIPOX PITX1 PKP1 PLA2G2F PLA2G4A PLA2G4E PLA2G4F PLAT PLAU PLAUR PLCB4 PLCD3 PLCH1 PLCH2 PLCXD2 PLEK2 PLEKHB1 PLEKHF1 PLEKHN1 PLIN5 PLK2 PLLP PLPP4 PLXNA2 PMEPA1 PNLIPRP3 PNMA3 PNMT PODNL1 POPDC1 POSTN POU3F1 POU3F2 POU3F3 PPBP PPL PPM1E PPP1R13L PPP1R14C PPP1R1A PPP1R1B PPP1R9A PPP4R4 PRAC1 PRAME PRDM13 PRDM8 PRDM9 PRICKLE1 PRIMA1 PRKAA2 PRL PRLHR PRNP PROCA1 PROK2 PROM2 PROX1 PROZ PRRG4 PRRX2 PRSS22 PRSS23 PRSS27 PRSS3 PRSS50 PSAPL1 PSCA PSG2 PSG4 PSG5 PSG6 PSG7 PSG8 PSIP1 PTAFR PTCH1 PTGES PTGS1 PTGS2 PTHLH PTK6 PTPRH PTPRU PURG PYGO1 RAB27B RAB31 RAB38 RAB39B RAB3B RAB6B RAB9B RAC2 RAD51AP2 RAET1E RAET1G RAET1L RALGPS1 RAPGEF3 RAPSN RARRES2 RASL10B RASSF10 RASSF5 RBM11 RBPJL RCOR2 RDM1 REEP2 REN RETN RFLNA RFPL2 RFPL3 RFX4 RFX6 RGL3 RGS18 RGS20 RHBDL2 RHCG RHEX RHOD RHOV RIMKLA RIMS4 RIN1 RIN2 RIPPLY3 RLN2 RNASE3 RNASE7 RND2 RND3 RNF128 RNF152 RNF17 RNF182 RNF186 RNF19B RNF222 RNFT2 RP1 RP1L1 RPL3L RPRM RPS6KA6 RPTN RRAS RRM2 RTP4 S100A10 S100A11 S100A12 S100A14 S100A16 S100A2 S100A3 S100A6 S100A7 S100A7A S100A8 S100A9 S100B S100P S1PR5 SAA1 SAA2 SAA4 SACK1A SACK1B SACK1C SALL2 SAMD9 SAXO5 SBK1 SBK2 SBSN SCEL SCG2 SCG3 SCGB1D2 SCML2 SCN2B SCN5A SCN8A SCN9A SCNN1B SDC1 SDCBP2 SDR16C5 SDR9C7 SEC14L2 SELENOP SELENOV SELL SEMA3C SEMA4B SEMA5A SEMA6A SEMG1 SEMG2 SERINC2 SERPINA3 SERPINA9 SERPINB1 SERPINB10 SERPINB11 SERPINB12 SERPINB13 SERPINB2 SERPINB3 SERPINB4 SERPINB5 SERPINB7 SERPINE1 SESN3 SEZ6 SFN SFRP2 SGCG SGSM1 SH2D6 SH3GL2 SH3RF2 SH3TC2 SHISA9 SHISAL1 SIDT1 SIM1 SIRPA SIRPB1 SLAIN1 SLC10A2 SLC10A6 SLC13A5 SLC14A2 SLC18A3 SLC1A3 SLC22A23 SLC22A3 SLC22A4 SLC24A3 SLC24A5 SLC26A4 SLC26A5 SLC26A9 SLC27A6 SLC28A3 SLC29A4 SLC2A1 SLC2A9 SLC30A3 SLC34A1 SLC35F1 SLC37A2 SLC38A3 SLC38A4 SLC38A5 SLC38A8 SLC39A2 SLC5A1 SLC5A11 SLC6A11 SLC6A14 SLC6A2 SLC7A14 SLC7A3 SLC7A9 SLCO4A1 SLITRK4 SLITRK5 SLPI SLURP1 SMAD9 SMCO2 SNAI2 SNX31 SOHLH1 SOHLH2 SORCS2 SORCS3 SOWAHB SOX10 SOX14 SOX15 SOX3 SOX5 SOX7 SPAG5 SPATA18 SPATA19 SPATA31A1 SPATA31A3 SPATA31A5 SPATA31A6 SPDEF SPDYE4 SPINK5 SPINK6 SPINK7 SPRR1A SPRR1B SPRR2A SPRR2B SPRR2D SPRR2E SPRR2F SPRR2G SPRR3 SPRR4 SQOR SRCIN1 SRGN SRPX2 SRRM4 SRSF12 SSH3 SSPN ST18 ST6GALNAC1 ST6GALNAC2 ST8SIA5 ST8SIA6 STAC STAG3 STARD5 STAT4 STATH STEAP1 STEAP3 STEAP4 STK17B STK33 STOX1 STRA6 STX19 STXBP5L SULF2 SULT2B1 SV2A SVIP SVOP SYCP2 SYDE2 SYN3 SYNGR4 SYNPO SYNPR SYP SYT1 SYT16 SYT4 SYT8 SYTL1 TAC3 TACSTD2 TAGAP TAS2R31 TAS2R46 TBC1D26 TBC1D28 TBX10 TCAF2 TCAP TCEAL2 TCN1 TDO2 TDRD5 TENT5B TERT TESMIN TET1 TEX15 TEX19 TEX26 TF TFAP2D TG TGFA TGFB1 TGFBI TGM1 TGM3 TGM5 TGM7 THBD THRB THSD1 THSD7B TIGD3 TINAGL1 TINCR TLCD3B TLCD4 TLR10 TLR2 TM4SF19 TMBIM1 TMC2 TMCC3 TMEFF2 TMEM139 TMEM145 TMEM154 TMEM156 TMEM170B TMEM171 TMEM196 TMEM244 TMEM40 TMEM45A TMEM61 TMEM71 TMEM74 TMEM79 TMEM95 TMEM97 TMEM98 TMPRSS11A TMPRSS11B TMPRSS11D TMPRSS11F TMPRSS15 TMPRSS2 TMPRSS4 TMPRSS5 TMPRSS7 TMSB10 TMSB15A TMSB15B TNC TNF TNFAIP6 TNFRSF12A TNFSF10 TNFSF11 TNFSF18 TNIP3 TNS4 TOP2A TOX3 TP53AIP1 TP63 TPH1 TPSAB1 TPSB2 TPTE TRABD2A TRDN TREM1 TREM2 TRIM29 TRIM31 TRIM45 TRIM47 TRIM54 TRIM63 TRIM7 TRIM9 TRIML2 TRPM3 TRPM5 TSPAN1 TSPAN10 TSPEAR TSPO2 TSPYL5 TSSK1B TTC22 TTC9 TTLL2 TTLL7 TUBA3C TUBA3E TUBA4A TUBA4B TUBAL3 TXNDC8 TXNRD1 TYMP UBL4B UCHL1 UCN2 UCP1 UGT3A1 UGT8 ULBP2 UNC13A UPK2 UPP1 USH1C USH1G USP13 VASH2 VAV3 VDR VGF VIL1 VN1R5 VNN1 VNN2 VSIG1 VSIR VSNL1 VSTM1 VSTM2L VTCN1 VWA5B2 WASF1 WDR17 WDR64 WDR97 WFDC12 WFDC5 WIF1 WNK3 WNT2B WNT3A WNT4 WNT7A WNT7B WNT8B WNT9A XDH XG XKR7 YBX2 YJEFN3 ZBED2 ZBTB10 ZBTB12 ZBTB18 ZBTB8B ZC3H12A ZCCHC12 ZG16B ZIC3 ZIC4 ZKSCAN2 ZMAT4 ZNF114 ZNF157 ZNF185 ZNF239 ZNF280A ZNF280B ZNF365 ZNF483 ZNF492 ZNF620 ZNF695 ZNF711 ZNF716 ZNF738 ZNF750 ZNF775 ZNF804A ZNF853 ZNF98 ZSCAN4 ZSWIM2 ZYG11A
Column: bjc2013452x16.xls-Table_9-ID
Caption: Click here for additional data file

Paper: PMC3776976 (part 3 of 3)
